Paper: PMC8253049
Gene lists read by software from the paper's tables and supplementary files (Rummagene). Names were converted to human gene symbols, whatever the organism studied; row order is not kept.

Column: DataSheet_1.xlsx-Sheet2-Table_S2_Mutation_data_in_the_DDR_pathway_of_IMvigor210
Caption: The original contributions presented in the study are included in the article/ **Supplementary Material**  Click here for additional data file
Genes (21): ATM, ATR, BRCA1, BRCA2, BRIP1, FANCA, FANCC, FANCD2, FUBP1, MSH2, MSH6, MUTYH, NBN, PALB2, PMS2, POLE, RAD50, RAD51, RAD51C, RPA1, TP53

Column: DataSheet_1.xlsx-Sheet6-Table_S6_Mutation_data_in_the_DDR_pathway_of_TCGA_BLCA
Caption: The original contributions presented in the study are included in the article/ **Supplementary Material**  Click here for additional data file
Genes (132): APEX1, ATM, ATR, BLM, BRCA1, BRCA2, BRIP1, CCNH, CCNO, CDK7, DCLRE1C, DDB1, DDB2, DNTT, EME1, ERCC1, ERCC2, ERCC3, ERCC4, ERCC5, ERCC6, ERCC8, EXO1, FAAP100, FAAP24, FANCA, FANCB, FANCC, FANCD2, FANCE, FANCF, FANCG, FANCL, FANCM, FEN1, FUBP1, GTF2H1, GTF2H3, GTF2H4, H2AX, HMGB2, HNRNPA1, HNRNPA2B1, IGHMBP2, LIG1, LIG3, LIG4, MBD4, MDC1, MLH1, MLH3, MNAT1, MPG, MRE11, MSH2, MSH3, MSH6, MUS81, MUTYH, NBN, NHEJ1, NTHL1, OGG1, PALB2, PCBP1, PCNA, PMS2, POLD1, POLD2, POLD3, POLE, POLE2, POLL, POLM, POLR2A, POLR2B, POLR2C, POLR2D, POLR2E, POLR2F, POLR2H, POLR2I, POT1, PRKDC, PURA, PURB, RAD23A, RAD23B, RAD50, RAD51, RAD51AP1, RAD51B, RAD51C, RAD51D, RAD52, RAD54B, RAD54L, RBMS1, RFC1, RFC2, RFC3, RFC4, RFC5, RPA2, RPA3, RPA4, RPS27A, SSBP1, TDG, TDP1, TERF2, TERF2IP, TOP3A, TOP3B, TP53, TP53BP1, TREX1, UBA52, UBE2T, USP1, WBP11, XAB2, XPA, XPC, XRCC1, XRCC2, XRCC3, XRCC4, XRCC5, XRCC6, YBX1, ZBTB32
